Paper: PMC8517543
Gene lists read by software from the paper's tables and supplementary files (Rummagene). Names were converted to human gene symbols, whatever the organism studied; row order is not kept.

Column: mmc1.xlsx-Supplementary_table_1-Supplementary_table_1_Marker_genes_associated_with_the_indicated_cell_cluster_pre_and_post_NAC
Caption: persistence single cells post-NAC identified 13 clusters, each with distinct molecular signature (Figure 1A; **Table S1**)  Document S1. Tables S1–S7
Genes (713): ABL2, ACAD10, ACTA1, ACTG2, ACTL8, ACY3, ADAM15, ADAMDEC1, ADAMTS1, ADAMTS5, ADGRG1, ADGRG6, ADH1B, ADM, AEBP1, AFF3, AGR2, AGT, AK5, ALB, ALDH1A2, ALX4, AMER3, AMFR, AMIGO2, ANGPT1, ANKRD30A, ANKRD30B, ANO1, ANPEP, ANTXR1, ANXA2, AP3M2, APCDD1, APH1A, APOBEC3D, APOD, ARAF, ARHGAP40, ARHGEF10, ARHGEF26, ARHGEF38, ARID3A, ARID5B, ARL4A, ARL5B, ARNT2, ART3, ASAP1, ASPN, ATAD3C, ATP1B1, AVL9, B2M, B3GNT7, BAMBI, BANK1, BASP1, BCAN, BGN, BLOC1S3, BMPR1B, BNIP3, BOLA3, BPI, BRF1, BRINP3, BST2, BTBD9, BTF3, BYSL, C11orf16, C1QA, C1QB, C1QC, C2orf80, C4A, C4B, CA2, CACNA1D, CALB2, CALR, CAPS, CATSPERD, CCDC13, CCDC141, CCDC170, CCDC8, CCDC80, CCL19, CCL28, CCNA2, CD2, CD300E, CD44, CD47, CD48, CD52, CD79B, CDC34, CDC42EP1, CDC42EP4, CDC42SE1, CDC7, CDCA2, CDH11, CDH6, CDK16, CDK6, CDKAL1, CDKN1C, CDKN3, CENPE, CERCAM, CFAP107, CFB, CFD, CHAD, CHI3L1, CHIT1, CHRDL2, CHST2, CHST5, CILP, CISD2, CLCA2, CLDN8, CLEC3B, CLGN, CLTRN, CLU, CNOT6L, CNR2, COL10A1, COL11A1, COL12A1, COL14A1, COL17A1, COL19A1, COL1A1, COL1A2, COL3A1, COL5A1, COL5A2, COL6A1, COL6A3, COL9A2, COL9A3, COMMD6, COX4I1, CRABP1, CRABP2, CRIP1, CRIPT, CRYAB, CSMD1, CSN1S1, CSN3, CSPG4, CST1, CST3, CST4, CT83, CTAG1B, CTHRC1, CTNNBIP1, CTSK, CTSS, CX3CL1, CXCL1, CXCL10, CXCL12, CXCL13, CXCL14, CXCL5, CXCL9, CYB5R2, CYP27A1, DCDC2, DCN, DDIT4, DDRGK1, DIO2, DKK1, DLK1, DMD, DMRT1, DMWD, DNASE1, DNPH1, DPM2, DPPA4, DPYSL2, DPYSL4, DSEL, DUSP1, DUSP4, EBI3, ECRG4, EDN2, EEF1A2, EEF2, EFNA2, EFNA5, EGF, EGFL6, EGR1, EI24, EIF3L, EIF5AL1, EN1, ENO1, ENOX1, ENTREP1, EPB42, ERBB4, ESR1, ESRRB, EVI2B, FABP4, FAM131A, FAM184B, FAM20A, FAM3B, FAM3D, FANCD2OS, FAP, FBL, FBN1, FDCSP, FGB, FGF18, FGF23, FGFR2, FGG, FIP1L1, FLAD1, FLVCR1, FOLR1, FOS, FOXD2, FOXP1, FOXP4, FTH1, FUT2, FXYD3, FXYD6, FYB1, FZD8, GADD45A, GAL, GAR1, GATA3, GIGYF1, GJB2, GLDC, GLI3, GNAZ, GNB1, GNG5, GOLM2, GON4L, GPC3, GPR82, GPR85, GPX2, GRIN2A, GRINA, GSTA1, GSTP1, GTSF1, GUK1, GXYLT2, H1-2, H1-4, H1-5, H2AC20, H2AJ, HBA1, HBA2, HBB, HBD, HBE1, HBG1, HBG2, HBQ1, HDLBP, HES1, HHIPL2, HLA-A, HLA-C, HLA-DMB, HLA-DPA1, HLA-DQA1, HLA-DQB1, HLA-DRA, HLA-DRB1, HLA-DRB5, HMGB3, HNRNPUL1, HOXB13, HOXB5, HOXB6, HPGD, HPX, HRCT1, HS3ST3A1, HTN1, HTRA1, HTRA3, ICA1L, ID4, IDI1, IER3, IFI27, IFIT1, IFITM1, IFITM2, IGF1, IGFBP5, IGLL5, IGSF6, INHBA, IPO9, IQGAP3, IRX1, ISG15, ITGB2, ITM2A, ITPRID2, JADE3, JCHAIN, JUN, JUND, KANK4, KBTBD7, KIAA0930, KIAA1210, KIAA1671, KIF12, KIF15, KIF1A, KIT, KLC3, KLF15, KLHDC3, KLHL13, KLHL18, KLHL30, KLK6, KPNB1, KRT14, KRT15, KRT16, KRT18, KRT5, KRT6B, KRT8, KRT81, KSR2, L2HGDH, LAMP5, LCN2, LCP1, LGALS2, LIF, LIPA, LMO4, LOXL4, LPIN3, LRAT, LRG1, LRMDA, LRP2, LRRC15, LRRC69, LRRC8B, LRRCC1, LST1, LTF, LUM, LYPD6B, LYVE1, LYZ, MAGEA3, MAGEA8, MAOB, MAP1LC3C, MAP2, MAP2K2, MAP3K8, MAST4, MBOAT1, MC2R, MDFI, ME1, MECOM, MED20, MEIS1, MEST, MEX3D, MFAP5, MICALL1, MID1, MIMS1, MLF2, MLLT10, MLPH, MLXIP, MME, MMP10, MMP11, MMP13, MMP3, MMP7, MMP9, MOGAT3, MPZ, MRPL14, MRPL9, MS4A1, MSI1, MSR1, MSX1, MT2A, MTA2, MTSS2, MUCL1, MXRA5, MYBL2, MYDGF, MYH11, MYH9, MYOG, NABP1, NACA, NCALD, NCAM1, NDP, NDRG1, NDRG2, NDUFA13, NDUFAF3, NEDD9, NEK8, NES, NHERF2, NHSL1, NID1, NINL, NMB, NME1-NME2, NOCT, NOTUM, NOVA2, NPB, NPPC, NR6A1, NRTN, NT5C2, NTN4, NTNG1, NTRK2, NUF2, NUP93, NUPR1, ODAM, OGN, OLFM4, OPRPN, OSBPL6, PAFAH1B2, PAGE2, PANK1, PAPLN, PARD6B, PBK, PCDH17, PCDH7, PCDH9, PCDHB2, PCOLCE2, PDCD4, PDE7A, PDGFA, PDZD7, PDZD8, PEG10, PEG3, PFKP, PI15, PIGR, PIK3C2G, PIP4K2A, PLA2G2D, PLA2R1, PLAT, PLEK, PLGRKT, PLIN1, PLK1, PLPP4, PMEPA1, PMVK, PNP, POLB, POLR2E, POSTN, PPIB, PPL, PRAME, PRMT5, PRR27, PRRT2, PRRT3, PRRX1, PRSS21, PRTFDC1, PRTG, PSG2, PTGDS, PTGR3, PTK7, PTN, PTPRC, PTPRZ1, PTX3, PXDNL, PYGB, RAB11FIP1, RAB12, RASL10A, RASL11B, RBM38, RBM6, RDH10, RETREG1, RGCC, RGS16, RGS2, RHOB, RHOXF2, RIMS2, RIPOR2, RNF152, RNF168, RREB1, RRP15, RRS1, RSL1D1, RSPO1, RUNX3, RUSC1, S100A14, S100A2, S100A7, S100A8, S100A9, S100P, SAA1, SAA2, SACK1D, SAMD1, SAT1, SBSN, SCAMP3, SCARA3, SCARF2, SCGB1D2, SCGB2A2, SCGB3A1, SCN1A, SCN2A, SCN2B, SCN4B, SCRG1, SCUBE2, SDR16C5, SELENBP1, SEMA5A, SEMA6D, SENP2, SENP7, SEPTIN3, SERF2, SERPINA1, SERPINA3, SFRP2, SFT2D1, SHC4, SHOX, SHROOM1, SIX3, SLAMF7, SLC12A2, SLC13A2, SLC14A1, SLC17A8, SLC20A2, SLC25A33, SLC25A6, SLC30A4, SLC30A7, SLC35A2, SLC4A5, SLC51A, SLC6A8, SLC9D1, SLITRK2, SLITRK4, SMC1A, SMIM19, SMR3A, SMR3B, SNAP47, SNCG, SNRPB, SOX18, SOX8, SP5, SPARCL1, SPATA17, SPOCK1, SPP1, SPTLC1, SRC, SRPX, SRSF6, SSR4, ST8SIA2, STEAP1B, STRIP2, STX3, SULF1, SULF2, SUSD2, SYCP2, TAF6, TAGLN2, TBC1D9, TBCC, TBX3, TCF21, TDRD1, TENT5C, TFAP2B, TFF1, TGFBR3, THBS1, THBS2, THRSP, THSD4, THY1, TIMP3, TIPE1, TLE2, TM4SF4, TMBIM4, TMEM158, TMEM176A, TMEM176B, TMEM178A, TMSB15A, TMTC3, TNFAIP2, TNFRSF11B, TNFRSF25, TNFSF13B, TNRC6B, TOB1, TOMM40, TPH1, TPRG1, TPT1, TRAM2, TRIM41, TRIP13, TRIP6, TSHZ2, TSPAN1, TSPAN2, TSPO, TTC28, TTLL5, TUBA1C, TUBB2B, TXLNA, UBA1, UBB, UBE2S, UBQLN4, UNC5C, VDAC3, VEGFD, VGLL1, VNN1, VSIG10, WIF1, WIPF2, WNT3, WT1, XAGE1A, XAGE1B, YBX3, ZFP42, ZNF284, ZNF302, ZNF397, ZNF462, ZNF500, ZNF557, ZNG1C, ZYG11A

Column: mmc1.xlsx-Supplementary_table_2-Supplementary_table_2_Differentially_expressed_genes_between_persistence_and_extinction_2_0_FC_p_0_05
Caption: persistence single cells post-NAC identified 13 clusters, each with distinct molecular signature (Figure 1A; **Table S1**)  Document S1. Tables S1–S7
Genes (902): A2M, ABL2, ABRACL, ACAT1, ACTA1, ACTA2, ACTG2, ACTL6A, ACTN1, ACTR6, ADAM15, ADAM9, ADAMDEC1, ADGRG1, ADGRG6, ADM, AFDN, AGL, AGT, AHCY, AHI1, AIF1L, AK6, ALCAM, ALDH7A1, ALDH9A1, ALYREF, AMD1, ANK3, ANKRD1, ANP32A, ANP32E, AP1S2, AP3M2, AP3S1, APEX1, APMAP, ARAF, ARFIP1, ARHGAP21, ARHGAP29, ARHGDIB, ARHGEF35, ARL6IP5, ARMC10, ARPC1A, ASB13, ASH2L, ASPH, ATP11B, ATP5F1A, ATP5F1C, ATP5MK, ATP5PD, ATP6V1H, ATXN10, AZGP1, AZIN1, B2M, B4GALT3, BCLAF1, BEX3, BEX4, BHLHE41, BICC1, BIRC3, BNIP3, BRI3, BRINP3, BRIX1, BTBD9, BTF3, BTF3L4, BUD23, BYSL, BZW2, C12orf75, C1QA, C1QB, C1orf122, CA2, CADPS, CALB2, CALD1, CALHM6, CALML5, CAMLG, CAMTA1, CANX, CATSPERD, CCAR1, CCDC141, CCDC152, CCDC170, CCL19, CCL28, CCNB1, CCNG1, CCT3, CCT4, CCT8, CD151, CD163L1, CD2, CD2AP, CD44, CD46, CD47, CD52, CD53, CD55, CD59, CD74, CDC20, CDC40, CDH3, CDK1, CDK16, CDKL1, CEP83, CFAP251, CFAP298, CHCHD2, CHD4, CHI3L1, CHI3L2, CHMP4B, CHMP4C, CHURC1, CKAP4, CKB, CKS1B, CLCN3, CLSTN1, CMAS, CMTM6, CMTM7, CNOT6L, CNPY2, COL11A1, COL12A1, COL16A1, COL1A1, COL1A2, COL3A1, COL6A1, COL6A3, COL9A3, COMMD10, COMMD7, COMP, COP1, COPA, COPRS, COPS2, COPS6, COX16, COX6C, COXFA4, CP, CPLANE1, CRABP1, CRABP2, CRACR2B, CREB3L4, CRIP1, CRIP2, CRISPLD1, CSE1L, CSN1S1, CSNK1A1, CSNK2A1, CST3, CSTB, CTNNA1, CTSA, CTSB, CTSS, CWC27, CXCL10, CXCL14, CXCL9, CYB5R2, CYC1, CYP51A1, DAP3, DBI, DCAF8, DCTN1, DCUN1D5, DDAH1, DDHD2, DDIT4, DDX10, DDX21, DECR1, DHCR24, DHRS7, DHX15, DIO2, DLD, DMWD, DNAJB1, DNAJC2, DNASE1, DNPH1, DPM3, DPP6, DPPA4, DROSHA, DSP, DSTN, DUSP12, DYNLRB1, DYNLT1, EBNA1BP2, EBP, EBPL, ECHS1, EDF1, EEF1D, EFHD1, EFNA1, EFNA2, EFNA4, EGFR, EID1, EIF2A, EIF3D, EIF3E, EIF3F, EIF4A1, EIF4A2, EIF6, ELP2, EMC4, EMP1, ENO1, ENSA, EPB41L1, EPRS1, EPS8, EPS8L2, ERBIN, ERO1A, ESD, ESRP1, EXOC4, FABP5, FADS3, FAM107A, FAM184B, FBXO32, FDCSP, FDPS, FGFR1, FHL2, FKBP4, FLAD1, FLCN, FLNA, FMNL3, FNBP1, FNBP1L, FNTA, FOXP1, FTL, FTSJ1, FXR1, FXYD6, GADD45B, GAL, GAPDH, GAR1, GATD3, GBA1, GBP1, GDI2, GID8, GIGYF1, GLMP, GLRX3, GLUL, GMDS, GNB4, GNL3, GOLGA7, GOLM2, GOT2, GPATCH4, GPBP1, GPNMB, GPR82, GPR85, GRHL1, GSTM3, GSTP1, GTPBP2, GTPBP4, GUCY1A1, H2AC20, H2AJ, H2AZ2, HAX1, HBA2, HBB, HBG1, HBG2, HBS1L, HDGF, HDLBP, HEBP2, HES1, HEXB, HINT1, HK1, HLA-A, HLA-C, HLA-DMB, HLA-DPA1, HLA-DQA1, HLA-DQB1, HLA-DRB1, HMGB2, HMGB3, HNRNPD, HNRNPDL, HNRNPR, HOMER1, HP1BP3, HS3ST1, HSD17B4, HSP90AB1, HSPA1B, HSPA4, HSPA9, HSPB1, ID4, IDH3B, IFI16, IFI44, IFI44L, IFITM1, IFITM2, IFRD1, IFT22, IKBKB, ILF2, IMMP2L, IMPDH2, INAFM2, INTS13, IQGAP1, IRF1, IRF6, IRX1, IRX2, IRX3, IRX5, IST1, ITGB2, ITGB3BP, ITM2B, ITPA, ITPR2, ITPRID2, JADE3, JCHAIN, JMJD1C, JTB, KCTD3, KDM1A, KDM5B, KDM6A, KIAA0930, KIF5B, KIT, KLLN, KRABD4, KRIT1, KRT18, KRT19, KRT5, KRT6B, KRT7, KRT81, KRTCAP2, LAMB1, LAMTOR2, LAPTM5, LCP1, LDHB, LGALS1, LIMCH1, LITAF, LMNA, LMOD3, LRAT, LRP11, LRPPRC, LTAP1, LTF, LYZ, LZIC, MACC1, MAD2L1, MAGED4B, MAGI3, MAGOHB, MAP1B, MAP1LC3B, MAP7, MBOAT1, MCC, MCM7, MDH1, ME1, MEA1, MECOM, MED20, MEF2C, MEIS1, METAP2, MFGE8, MGP, MGST1, MICOS10, MIF, MIMS2, MIXL1, MKLN1, MKRN1, MLLT3, MMP24OS, MMP7, MMS19, MORF4L2, MPC1, MRFAP1, MRPL14, MRPL15, MRPL2, MRPL21, MRPL24, MRPL43, MRPL9, MRPS10, MRPS15, MRPS18A, MRPS26, MRPS30, MRPS33, MRPS35, MS4A1, MSL1, MSMO1, MSTO1, MT1X, MTPAP, MUC1, MUC15, MUCL1, MYC, MYCBP, MYH9, MYL6, MYLK, MYO10, MYO1E, NAMPT, NAP1L4, NARS1, NAXE, NCALD, NDRG1, NDRG2, NDUFA5, NDUFAF2, NDUFAF4, NDUFB1, NDUFB11, NDUFB8, NDUFB9, NDUFC1, NDUFS2, NDUFS5, NDUFS8, NEBL, NECTIN4, NEDD4, NEDD9, NEGR1, NEK2, NELFCD, NES, NFS1, NFYA, NHERF1, NHP2, NIBAN2, NIFK, NIPSNAP2, NKX3-1, NMB, NME4, NNMT, NOL8, NOLC1, NOP56, NOPCHAP1, NPC2, NPIPB4, NPIPB5, NQO1, NR6A1, NRDC, NREP, NSA2, NSD3, NT5C2, NTNG1, NUCLEOLIN, NUDT5, NUF2, NUP155, NUP205, NVL, OARD1, ODF2L, OLA1, OPA1, OXCT1, P4HA1, PACSIN2, PAIP1, PALLD, PAQR8, PARD6B, PARK7, PARP1, PARP14, PAWR, PCDHB2, PCLAF, PDAP1, PDCD2, PDCD4, PDCD6, PDGFA, PDHA1, PDZD2, PDZD8, PEG10, PERP, PET100, PFDN2, PFDN4, PFKFB3, PFKL, PFKP, PGAM1, PGD, PGRMC1, PHB2, PIK3R1, PKIB, PLAAT4, PLAGL1, PLEK, PLEKHB1, PLK2, PLOD2, PLP2, PLPBP, PLPP2, PLPP5, PLRG1, PMP22, PMVK, PNP, POLB, POLR1D, POLR2E, POLR2H, POLR3G, PON2, POR, POSTN, PPA1, PPA2, PPFIA1, PPIB, PPID, PPIH, PPM1N, PPOX, PPP1R12A, PPP1R7, PPP1R9A, PQBP1, PRCC, PRCP, PRDX3, PRDX4, PRKDC, PRLR, PRMT5, PRPSAP1, PRR27, PRRC1, PRSS21, PSG2, PSMA3, PSMA6, PSMB4, PSMD4, PSMD7, PSME2, PSMG1, PSPC1, PTK2, PTK7, PTPRC, PTPRF, PTPRK, PTPRZ1, PTTG1IP, PTX3, PUF60, PUS7, PWP1, QKI, RAB25, RAB2A, RAB3D, RABGGTB, RACK1, RAD1, RAD50, RARRES1, RBIS, RBM17, RBM3, RBP1, RDH10, REEP5, REPS1, RETREG1, RFXANK, RGS10, RGS2, RHOC, RHOU, RIC8B, RIOK1, RND3, RNF122, RNF168, RNF187, ROMO1, RPF2, RPL11, RPL13, RPL14, RPL23, RPL24, RPL27, RPL28, RPL36A, RPL37, RPL38, RPL5, RPL6, RPL7L1, RPL8, RPLP2, RPS16, RPS21, RPS24, RPS26, RRM1, RRP36, RSL24D1, RTCB, RTF2, RTL8A, RUNX3, RUSC1, S100A1, S100A10, S100A11, S100A13, S100A4, S100A6, S100A7, S100A8, S100A9, S100P, SARNP, SAV1, SCAMP1, SCAMP3, SCD, SCGB2A2, SCOC, SCRG1, SCRIB, SDC1, SDHA, SDHB, SECISBP2L, SELENBP1, SELENOP, SEPHS1, SEPTIN3, SERPINB5, SEZ6, SF3A3, SFMBT2, SFRP1, SFT2D1, SH3PXD2B, SH3YL1, SHC4, SHOX, SIGMAR1, SINHCAF, SKIL, SKP2, SLAMF7, SLBP, SLC12A2, SLC20A2, SLC25A37, SLC25A4, SLC30A4, SLC30A5, SLC37A3, SLC3A1, SLC4A5, SLC50A1, SLIRP, SLPI, SLX9, SMAD5, SMDT1, SMG5, SMIM15, SMIM19, SMN2, SMYD2, SNAP47, SND1, SNRPB, SNRPF, SNU13, SNX10, SNX5, SORBS2, SOX10, SOX9, SPARC, SPATA4, SPG21, SPON2, SQLE, SRGN, SRM, SRP19, SRSF6, SSR2, SSR4, ST13, STAMBP, STAT1, STAU1, STRAP, STRIP2, STX12, SULF2, SVBP, SVIL, SYPL1, TACC1, TACSTD2, TAF10, TAF1D, TAGLN, TAGLN2, TALDO1, TANK, TARBP1, TARDBP, TARS1, TASOR2, TATDN1, TBCA, TBCC, TCEA1, TCEA2, TCEA3, TCEAL4, TCEAL9, TCERG1, TCP1, TES, TFAP2A, TFAP2C, TFF1, TGFBI, THBS3, THOC2, TIMM9, TM2D2, TM9SF3, TMED3, TMEM176B, TMEM45A, TMEM54, TMSB15A, TMSB4X, TMX4, TNFAIP2, TNFRSF21, TOMM20, TOMM6, TOP1MT, TP53BP2, TPD52, TPD52L1, TPH1, TPI1, TPM1, TPM3, TPRKB, TRIM33, TRIM41, TRIP13, TRIP6, TRPS1, TSC22D1, TSPAN6, TSPO, TSTD1, TTC17, TTC21B, TTC28, TTC3, TTLL5, TUBA1A, TWF1, TXN, TYROBP, UAP1, UBA1, UBC, UBE2C, UBE2D2, UBE2Q1, UBE2V1, UBE2V2, UBE2W, UBQLN4, UBXN1, UCHL1, UFC1, UGT8, UQCRH, USP10, UXT, VDAC1, VDAC2, VDAC3, VEGFA, VIRMA, VKORC1, VPS26A, VPS28, VPS45, VTA1, WASL, WDR45, WDR70, WDR74, WEE1, WIPF2, WIPF3, WNK1, WRNIP1, WT1, WWC1, XPNPEP3, XPO5, XRCC6, XRN2, YIPF3, YWHAE, ZNF268, ZNF397, ZNF493, ZNF561, ZNG1C

Column: mmc1.xlsx-Supplementary_table_2-Unnamed_1
Caption: persistence single cells post-NAC identified 13 clusters, each with distinct molecular signature (Figure 1A; **Table S1**)  Document S1. Tables S1–S7
Genes (911): A2M, ABL2, ABRACL, ACAT1, ACTA1, ACTA2, ACTG2, ACTL6A, ACTN1, ACTR6, ADAM15, ADAM9, ADAMDEC1, ADGRG1, ADGRG6, ADM, AFDN, AGL, AGT, AHCY, AHI1, AIF1L, AK6, ALCAM, ALDH7A1, ALDH9A1, ALYREF, AMD1, ANK3, ANKRD1, ANP32A, ANP32E, AP1S2, AP3M2, AP3S1, APEX1, APMAP, ARAF, ARFIP1, ARHGAP21, ARHGAP29, ARHGDIB, ARHGEF35, ARL6IP5, ARMC10, ARPC1A, ASB13, ASH2L, ASPH, ATP11B, ATP5F1A, ATP5F1C, ATP5MK, ATP5PD, ATP6V1H, ATXN10, AZGP1, AZIN1, B2M, B4GALT3, BCLAF1, BEX3, BEX4, BHLHE41, BICC1, BIRC3, BNIP3, BRI3, BRINP3, BRIX1, BTBD9, BTF3, BTF3L4, BUD23, BYSL, BZW2, C12orf75, C1QA, C1QB, C1orf122, CA2, CADPS, CALB2, CALD1, CALHM6, CALML5, CAMLG, CAMTA1, CANX, CATSPERD, CCAR1, CCDC141, CCDC152, CCDC170, CCL19, CCL28, CCNB1, CCNG1, CCT3, CCT4, CCT8, CD151, CD163L1, CD2, CD2AP, CD44, CD46, CD47, CD52, CD53, CD55, CD59, CD74, CDC20, CDC40, CDH3, CDK1, CDK16, CDKL1, CEP83, CFAP251, CFAP298, CHCHD2, CHD4, CHI3L1, CHI3L2, CHMP4B, CHMP4C, CHURC1, CKAP4, CKB, CKS1B, CLCN3, CLSTN1, CMAS, CMTM6, CMTM7, CNOT6L, CNPY2, COL11A1, COL12A1, COL16A1, COL1A1, COL1A2, COL3A1, COL6A1, COL6A3, COL9A3, COMMD10, COMMD7, COMP, COP1, COPA, COPRS, COPS2, COPS6, COX16, COX6C, COXFA4, CP, CPLANE1, CRABP1, CRABP2, CRACR2B, CREB3L4, CRIP1, CRIP2, CRISPLD1, CSE1L, CSN1S1, CSNK1A1, CSNK2A1, CST3, CSTB, CTNNA1, CTSA, CTSB, CTSS, CWC27, CXCL10, CXCL14, CXCL9, CYB5R2, CYC1, CYP51A1, DAP3, DBI, DCAF8, DCTN1, DCUN1D5, DDAH1, DDHD2, DDIT4, DDX10, DDX21, DECR1, DHCR24, DHRS7, DHX15, DIO2, DLD, DMWD, DNAJB1, DNAJC2, DNASE1, DNPH1, DPM3, DPP6, DPPA4, DROSHA, DSP, DSTN, DUSP12, DYNLRB1, DYNLT1, EBNA1BP2, EBP, EBPL, ECHS1, EDF1, EEF1D, EFHD1, EFNA1, EFNA2, EFNA4, EGFR, EID1, EIF2A, EIF3D, EIF3E, EIF3F, EIF4A1, EIF4A2, EIF6, ELP2, EMC4, EMP1, ENO1, ENSA, EPB41L1, EPRS1, EPS8, EPS8L2, ERBIN, ERO1A, ESD, ESRP1, EXOC4, FABP5, FADS3, FAM107A, FAM184B, FBXO32, FDCSP, FDPS, FGFR1, FHL2, FKBP4, FLAD1, FLCN, FLNA, FMNL3, FNBP1, FNBP1L, FNTA, FOXP1, FTL, FTSJ1, FXR1, FXYD6, GADD45B, GAL, GAPDH, GAR1, GATD3, GBA1, GBP1, GDI2, GID8, GIGYF1, GLMP, GLRX3, GLUL, GMDS, GNB4, GNL3, GOLGA7, GOLM2, GOT2, GPATCH4, GPBP1, GPNMB, GPR82, GPR85, GRHL1, GSTM3, GSTP1, GTPBP2, GTPBP4, GUCY1A1, H2AC20, H2AJ, H2AZ2, HAX1, HBA2, HBB, HBG1, HBG2, HBS1L, HDGF, HDLBP, HEBP2, HES1, HEXB, HINT1, HK1, HLA-A, HLA-B, HLA-C, HLA-DMB, HLA-DPA1, HLA-DPB1, HLA-DQA1, HLA-DQB1, HLA-DRA, HLA-DRB1, HMGB2, HMGB3, HNRNPD, HNRNPDL, HNRNPR, HOMER1, HP1BP3, HS3ST1, HSD17B4, HSP90AB1, HSPA1B, HSPA4, HSPA9, HSPB1, ID4, IDH3B, IFI16, IFI44, IFI44L, IFITM1, IFITM2, IFRD1, IFT22, IKBKB, ILF2, IMMP2L, IMPDH2, INAFM2, INTS13, IQGAP1, IRF1, IRF6, IRX1, IRX2, IRX3, IRX5, IST1, ITGB2, ITGB3BP, ITM2B, ITPA, ITPR2, ITPRID2, JADE3, JCHAIN, JMJD1C, JTB, KCTD3, KDM1A, KDM5B, KDM6A, KIAA0930, KIF5B, KIT, KLLN, KRABD4, KRIT1, KRT18, KRT19, KRT5, KRT6B, KRT7, KRT81, KRTCAP2, LAMB1, LAMTOR2, LAPTM5, LCP1, LDHB, LGALS1, LIMCH1, LITAF, LMNA, LMOD3, LRAT, LRP11, LRPPRC, LTAP1, LTF, LYZ, LZIC, MACC1, MAD2L1, MAGED4B, MAGI3, MAGOHB, MAP1B, MAP1LC3B, MAP7, MBOAT1, MCC, MCM7, MDH1, ME1, MEA1, MECOM, MED20, MEF2C, MEIS1, METAP2, MFGE8, MGP, MGST1, MICOS10, MIF, MIMS2, MIXL1, MKLN1, MKRN1, MLLT3, MMP24OS, MMP7, MMS19, MORF4L2, MPC1, MRFAP1, MRPL14, MRPL15, MRPL2, MRPL21, MRPL24, MRPL43, MRPL9, MRPS10, MRPS15, MRPS18A, MRPS26, MRPS30, MRPS33, MRPS35, MS4A1, MSL1, MSMO1, MSTO1, MT-CO2, MT-ND3, MT-ND5, MT-ND6, MT1X, MTPAP, MUC1, MUC15, MUCL1, MYC, MYCBP, MYH9, MYL6, MYLK, MYO10, MYO1E, NAMPT, NAP1L4, NARS1, NAXE, NCALD, NDRG1, NDRG2, NDUFA5, NDUFAF2, NDUFAF4, NDUFB1, NDUFB11, NDUFB8, NDUFB9, NDUFC1, NDUFS2, NDUFS5, NDUFS8, NEBL, NECTIN4, NEDD4, NEDD9, NEGR1, NEK2, NELFCD, NES, NFS1, NFYA, NHERF1, NHP2, NIBAN2, NIFK, NIPSNAP2, NKX3-1, NMB, NME4, NNMT, NOL8, NOLC1, NOP56, NOPCHAP1, NPC2, NPIPB4, NPIPB5, NQO1, NR6A1, NRDC, NREP, NSA2, NSD3, NT5C2, NTNG1, NUCLEOLIN, NUDT5, NUF2, NUP155, NUP205, NVL, OARD1, ODF2L, OLA1, OPA1, OXCT1, P4HA1, PACSIN2, PAIP1, PALLD, PAQR8, PARD6B, PARK7, PARP1, PARP14, PAWR, PCDHB2, PCLAF, PDAP1, PDCD2, PDCD4, PDCD6, PDGFA, PDHA1, PDZD2, PDZD8, PEG10, PERP, PET100, PFDN2, PFDN4, PFKFB3, PFKL, PFKP, PGAM1, PGD, PGRMC1, PHB2, PIK3R1, PKIB, PLAAT4, PLAGL1, PLEK, PLEKHB1, PLK2, PLOD2, PLP2, PLPBP, PLPP2, PLPP5, PLRG1, PMP22, PMVK, PNP, POLB, POLR1D, POLR2E, POLR2H, POLR3G, PON2, POR, POSTN, PPA1, PPA2, PPFIA1, PPIB, PPID, PPIH, PPM1N, PPOX, PPP1R12A, PPP1R7, PPP1R9A, PQBP1, PRCC, PRCP, PRDX3, PRDX4, PRKDC, PRLR, PRMT5, PRPSAP1, PRR27, PRRC1, PRSS21, PSG2, PSMA3, PSMA6, PSMB4, PSMD4, PSMD7, PSME2, PSMG1, PSPC1, PTK2, PTK7, PTPRC, PTPRF, PTPRK, PTPRZ1, PTTG1IP, PTX3, PUF60, PUS7, PWP1, QKI, RAB25, RAB2A, RAB3D, RABGGTB, RACK1, RAD1, RAD50, RARRES1, RBIS, RBM17, RBM3, RBP1, RDH10, REEP5, REPS1, RETREG1, RFXANK, RGS10, RGS2, RHOC, RHOU, RIC8B, RIOK1, RND3, RNF122, RNF168, RNF187, ROMO1, RPF2, RPL11, RPL13, RPL14, RPL23, RPL24, RPL27, RPL28, RPL36A, RPL37, RPL38, RPL5, RPL6, RPL7L1, RPL8, RPLP2, RPS16, RPS18, RPS21, RPS24, RPS26, RRM1, RRP36, RSL24D1, RTCB, RTF2, RTL8A, RUNX3, RUSC1, S100A1, S100A10, S100A11, S100A13, S100A4, S100A6, S100A7, S100A8, S100A9, S100P, SARNP, SAV1, SCAMP1, SCAMP3, SCD, SCGB2A2, SCOC, SCRG1, SCRIB, SDC1, SDHA, SDHB, SECISBP2L, SELENBP1, SELENOP, SEPHS1, SEPTIN3, SERPINB5, SEZ6, SF3A3, SFMBT2, SFRP1, SFT2D1, SH3PXD2B, SH3YL1, SHC4, SHOX, SIGMAR1, SINHCAF, SKIL, SKP2, SLAMF7, SLBP, SLC12A2, SLC20A2, SLC25A37, SLC25A4, SLC30A4, SLC30A5, SLC37A3, SLC3A1, SLC4A5, SLC50A1, SLIRP, SLPI, SLX9, SMAD5, SMDT1, SMG5, SMIM15, SMIM19, SMN2, SMYD2, SNAP47, SND1, SNRPB, SNRPF, SNU13, SNX10, SNX5, SOD2, SORBS2, SOX10, SOX9, SPARC, SPATA4, SPG21, SPON2, SQLE, SRGN, SRM, SRP19, SRSF6, SSR2, SSR4, ST13, STAMBP, STAT1, STAU1, STRAP, STRIP2, STX12, SULF2, SVBP, SVIL, SYPL1, TACC1, TACSTD2, TAF10, TAF1D, TAGLN, TAGLN2, TALDO1, TANK, TARBP1, TARDBP, TARS1, TASOR2, TATDN1, TBCA, TBCC, TCEA1, TCEA2, TCEA3, TCEAL4, TCEAL9, TCERG1, TCP1, TES, TFAP2A, TFAP2C, TFF1, TGFBI, THBS3, THOC2, TIMM9, TM2D2, TM9SF3, TMED3, TMEM176B, TMEM45A, TMEM54, TMSB15A, TMSB4X, TMX4, TNFAIP2, TNFRSF21, TOMM20, TOMM6, TOP1MT, TP53BP2, TPD52, TPD52L1, TPH1, TPI1, TPM1, TPM3, TPRKB, TRIM33, TRIM41, TRIP13, TRIP6, TRPS1, TSC22D1, TSPAN6, TSPO, TSTD1, TTC17, TTC21B, TTC28, TTC3, TTLL5, TUBA1A, TWF1, TXN, TYROBP, UAP1, UBA1, UBC, UBD, UBE2C, UBE2D2, UBE2Q1, UBE2V1, UBE2V2, UBE2W, UBQLN4, UBXN1, UCHL1, UFC1, UGT8, UQCRH, USP10, UXT, VDAC1, VDAC2, VDAC3, VEGFA, VIRMA, VKORC1, VPS26A, VPS28, VPS45, VTA1, WASL, WDR45, WDR70, WDR74, WEE1, WIPF2, WIPF3, WNK1, WRNIP1, WT1, WWC1, XPNPEP3, XPO5, XRCC6, XRN2, YIPF3, YWHAE, ZNF268, ZNF397, ZNF493, ZNF561
